Gene lists read by software from the paper's tables and supplementary files (Rummagene). Names were converted to human gene symbols, whatever the organism studied; row order is not kept.

Genes (15): ABCA4 LRAT RBP1 RBP3 RBP4 RDH11 RDH12 RDH5 RDH8 RGR RHO RLBP1 RPE65 STRA6 TIMP3
Column: ijms-23-01014.nxml--Gene_Protein

Paper: PMC8835581
